Paper: PMC5976204
Source: Rummagene, which extracts columns of genes from supplementary tables. Genes are given as human symbols even where the study used another organism, and not in the table's order.

Column: pone.0195812.s007.xlsx-MCF10A-Unnamed_0; pone.0195812.s007.xlsx-T-47D-Unnamed_0; pone.0195812.s007.xlsx-MDA-MB-231_1-Unnamed_0
Caption: 0.001 based on the statistical analysis presented in the supporting data (Columns D-F in **S2 File**)  Gene expression statistical analysis.(XLSX)  Click here for additional data file
Genes (26): ST8SIA5, ST6GAL1, ST6GALNAC2, ST8SIA4, ST3GAL1, GNE, ST8SIA6, NANP, ST3GAL2, SLC35A1, ST8SIA1, ST3GAL4, ST8SIA2, ST6GALNAC1, ST6GAL2, ST3GAL3, CMAS, NANS, ST6GALNAC5, ST6GALNAC3, ST6GALNAC4, ST6GALNAC6, ST3GAL6, ST3GAL5, SLC35A3, ST8SIA3
